Paper: PMC11604820
Source: Rummagene, which extracts columns of genes from supplementary tables. Genes are given as human symbols even where the study used another organism, and not in the table's order.

Column: 401_2024_Article_2832.nxml-Table_3-Gene_ID
Genes (20): PRRT3, GFUS, DUSP3, DIABLO, SOD1, SYNGR3, NDUFB5, CLASP1, SLC2A13, MAP4K4, HNRNPF, MAPT, TXN, ANXA7, VPS45, ISYNA1, RPS3, LSAMP, PARK7, TTR

Column: 401_2024_Article_2832.nxml-Table_4-Gene_ID
Genes (20): VAMP2, RACK1, PCCA, RPS19, FARSA, CCT8, ATP6V1D, PHB1, CCT3, RPS8, RPSA, ERP44, SEZ6L2, RPL12, RPL28, RPL36, CCT7, LMAN1, RPS11, AGPAT1

Column: 401_2024_Article_2832.nxml-Table_5-Gene_ID
Genes (20): PARP1, PCP4L1, TMOD1, SERPINA1, FKBP1B, HPX, GRHPR, RAB12, MARCKS, PKP1, DNAJC11, SAFB, GAP43, G3BP2, PKP4, COX6B1, F2, SNCA, DNAJA4, BLMH
